Paper: PMC11818286
Source: Rummagene, which extracts columns of genes from supplementary tables. Genes are given as human symbols even where the study used another organism, and not in the table's order.

Column: 13287_2025_4185_MOESM1_ESM.docx-0-Gene
Genes (9): COMP, IGFBP5, RPLP0, RPL13A, MMP3, S100A4, HPRT1, CXCL1, PI16

Column: 13287_2025_4185_MOESM1_ESM.docx-8-Gene_Name
Genes (30): TPM1, IFI6, ISG15, INHBA, IGFBP7, KRT7, CDH2, POSTN, VCAN, EFEMP1, MMP3, TIMP3, LY6E, COL4A1, ACTA2, SPARC, CCDC80, TAGLN, COMP, IGFBP5, MFAP5, CTSK, MGP, TMEM176B, MMP1, S100A4, CXCL1, CLIC3, PI16, CYP7B1

Column: 13287_2025_4185_MOESM1_ESM.docx-9-Gene
Genes (7): S100A4, MMP1, MMP3, CXCL1, IGFBP5, PI16, COMP

Column: 13287_2025_4185_MOESM5_ESM.xlsx-Supp_Table_S10-Gene_Name
Genes (1467): ANGPT1, NFIB, F2R, ACTA2, FTH1, S100A13, HSP90B1, CHLSN, TMED10, IPO7, SLC3A2, WSB1, GLIPR2, ATP5MC1, RAB31, ATP5MJ, CRTAP, POLR2L, ADH1B, VAMP5, PDE1C, TWIST1, VSIR, PAWR, RNF11, IRF1, POLE4, PRDX2, CAMK2D, KLF2, NOP10, EML4, UQCR11, SDC2, LASP1, GINM1, TOMM5, SDC4, NR4A1, SLC43A3, ZYX, COL4A2, TNFRSF12A, SLC25A4, REXO2, RHEB, IFIT1, OXTR, RPS12, STAT2, GLI3, SLC38A1, SGCG, MYL9, FAP, UBXN1, RRAGC, MT-ND1, IER2, C11orf96, C1orf198, TAPBP, ALDH1L2, PRXL2A, PDE4B, MPRIP, GPX8, SSR1, RPS29, MICAL2, DNM1, SAT2, CCL2, FAM20B, EPSTI1, MEST, RPL13A, GRIA3, TPD52L2, ITGA2, DPT, ANKRD28, CYB5R3, GLUL, RPS27L, ARSG, TXNDC5, LRRFIP2, RBMS1, TJP1, CDH13, C12orf75, CFLAR, VKORC1, PDLIM3, TMPO, FHL1, NQO1, ATP5MK, TXN, FAT1, TIPARP, WASF2, AKT3, FSTL3, MT-ATP8, PHACTR2, MMP11, SEL1L, NFIA, SLC7A5, RPS25, PARVA, ID3, ITGBL1, SGIP1, PPDPF, H1-2, ALDH16A1, ACTR2, CHMP1B, WNK1, CHPF, C1orf122, PDGFC, MMP1, PABPC4, RPL36A, GALNT12, RPS6KA2, RPSA, NME4, TFAP2C, CD55, MFAP5, S100A6, PLAC9, UNC5B, PPFIBP1, PLD1, DBN1, CCDC80, FBLN1, ELN, SFRP2, CEBPB, EEF2, STRAP, RPL41, EMC3, TMEM158, RPL5, ITGAE, CDKN1A, CTSC, SEPTIN7, SBDS, C1R, CDC42, ABCA5, CCND2, IFITM3, CAMK2N1, PYCARD, SERPING1, SH3BP5, PTGDS, ZFPM2, HNRNPDL, AHNAK, MTSS2, GNG5, TNFRSF11B, CDC42EP5, FAM180A, PDLIM5, STAU2, ARL4A, PXDC1, SUMO2, SRGN, UGP2, FERMT2, MYCBP2, STT3B, GAS1, MVP, HSPA9, SORBS2, POMP, CNIH1, CLTC, H4C3, CTSZ, ATP10D, DSTN, PGRMC1, HSPG2, DSEL, RNF213, RPL38, ROR1, PIP4K2A, ALCAM, POLR2K, PFN1, CYBA, ARF5, IFIH1, RPL27A, TSPAN5, SPAG9, MYH9, RCAN2, FZD4, CLEC11A, C1QTNF3, MYL6B, HNMT, CFAP97, UGCG, PBX1, MXD4, QPRT, RPS27, PRPSAP1, SLC1A5, POR, PIM3, ARMCX1, PLXDC2, EMP3, COXFA4L3, H1-4, ASPH, F10, IRAG1, NAMPT, CPE, TIMM10, IL32, VMP1, CLIP1, MT-ND3, CD47, CNN1, CDKN2C, RPL26L1, CSTA, STMP1, FAM120A, BAG1, TWIST2, PCK2, LYPLA1, UBA52, ANK2, SPARC, APP, PDLIM2, H3-3B, PHKG1, CMKLR2, CCN5, LAMC1, RBMS3, WIPI1, CSTB, SCRG1, HAX1, FLNC, INMT, IPO5, NRP1, SYF2, SFRP4, POLD4, UQCRH, GJA1, TMEM267, IL1R1, PPA1, CCN1, ATP6V1E1, CCDC6, STC1, MAMDC2, SMURF2, RPL23A, FSTL1, GADD45B, SAR1A, ACAN, TAGLN, DAD1, PPP1R14B, DEK, ISG15, ITGB8, TMEM132A, AOPEP, LTBP2, BDKRB1, KRAS, GALNT1, GSDME, PKIG, SPTAN1, NGRN, SNX9, NUCB1, CXCL6, TP53I11, HYOU1, SRM, LYST, BDKRB2, ARID5B, KCTD16, DNAJC10, CST3, F3, SULF1, LTBR, FLNA, DNAJB4, LAMP2, MYL12A, ASAP2, PLOD2, GLRX5, HGF, SERPINF1, COL14A1, NREP, TXNIP, SPCS3, FGFR1, GNB4, LEPROT, SDCBP, ETS1, SMARCA2, SELENOP, CD248, NTN4, LOXL2, NECTIN3, SLC16A3, COMMD6, UGDH, EVI5, STEAP1, PRICKLE1, MYO1E, TMEM205, DKK1, RPS24, MYO1C, KRT10, PON2, TGFBI, RPLP1, SLC1A3, PRPS1, ENPP2, CEBPG, ANKRD37, PLCB4, ARPC5, DCBLD2, UAP1, LMO7, ID2, RPL35A, POU2F2, CTNNA1, MAP1A, MGST3, HOXA10, CXCL2, DTWD1, SAMHD1, COL3A1, ISCU, RIPOR3, NUCB2, UQCRB, IFI27, CD302, P4HA1, GNG12, ABCC3, HLA-B, EMILIN1, SH3PXD2A, CDKN2B, TMEM43, IER3, NBDY, ME1, IFI44, TXNRD1, PRSS23, COL8A1, RPL28, IFI6, SPIRE1, ANKRD12, LSM1, HSPA5, SLC25A5, PSMD8, RPL17, SNX25, LIMS1, IFI44L, PAM, COPS9, SPCS1, NIPSNAP3A, CLIC4, ANPEP, CHCHD10, HSPB1, KCNK2, IFI35, PCOLCE, MXRA7, PDE1A, HMOX1, LSM8, EIF4B, RBM3, CTSD, EDN1, SOCS5, DECR1, PCDH18, MSMO1, NT5E, CTSS, SEL1L3, EFHD1, COL7A1, UBE2E3, MCL1, CAVIN1, NOTCH3, JUN, USP53, SCUBE3, TAP1, RPS13, CLIC1, SOD3, PPP1R14A, HDDC2, YAP1, ODC1, SEMA3C, ADGRL2, ANGPTL1, PDPN, RIOK3, DPP7, ZFP36L2, ITGA4, TMEM160, DYNLT1, COX7A2, TMEM123, CAVIN2, CTPS1, RPL21, TMEM204, RTRAF, CRIM1, S100A4, TERF1, LDHB, KITLG, HOXC10, LMAN1, EDNRB, NAP1L1, KRT81, KPNB1, ZEB1, RPL12, RPL24, ADM, ANKIB1, ANKRD1, NAV1, SH3BGRL3, ACLY, INSIG1, SLC39A8, NOTCH2, AVEN, TFPI, JDP2, RAB3GAP1, COL27A1, TUSC3, SH3D19, ADD3, TGFBR3, GNPTAB, WNT5B, NDUFAB1, KCND3, KIAA0930, TNS3, STC2, EIF3G, OGFRL1, RWDD1, PAPSS2, RPS4X, DESI2, AK4, CSRP1, IGFBP4, HES1, TRPS1, CAV2, TMEM176B, ENG, CCNL1, KCNMA1, TSPAN3, ARMC9, SPON1, RPS19, MSRB3, RPS3A, PFDN5, MAN1A1, HSPB6, PICALM, SCN9A, GREM1, SELENOH, PDGFRA, KTN1, LHFPL6, CCN2, BNIP3, PPME1, EDIL3, SAMD11, ACTB, GAPDH, UBE2E2, TPM1, RPL39, HNRNPD, NPM1, CD151, PRUNE2, SERPINB2, WNT4, LUM, RPL34, TNFRSF14, LIMS2, DUSP1, PRXL2C, TPI1, GRAMD2B, SMYD3, TMA7, ADAM33, SLIT3, GSDMD, FDPS, HEG1, SEC61B, EIF1AX, NTAN1, RAB13, TEAD1, UXT, MPC2, SRPX, SQSTM1, ARPC2, TRIB3, ZNF281, CNN3, EVA1B, NUDT4, KRT7, TENM3, COL1A2, WARS1, PGM3, RPL32, SLC20A1, HINT1, CD63, LGMN, TMEM167A, COL11A1, ACTN1, ACTC1, PTGIS, TSPAN4, SHOX2, PRDM1, NR4A2, PTX3, CLCN3, SEC62, JAK1, CUX1, RDH10, PERP, PLPP3, OLFML2B, LDLR, CEMIP, ARHGAP18, TNFAIP2, CACNB4, TMEM47, UBB, PTP4A2, SLC7A11, ACTG1, NTM, PRRX2, COL6A2, PTMA, CD320, MBP, FAM20A, EEF1B2, PRELID1, ALDH2, RHOA, NFATC4, TMEM200A, EIF3M, SLFN5, MAP1LC3B, EEA1, RPL7A, CA12, HACD2, NID1, RASSF8, VIM, REV3L, KIF5B, C15orf61, OSBPL9, GNAQ, TCF4, MT2A, LGALS9, PLS3, KCTD20, ECM1, FBLN5, HSPD1, ITGAV, BLOC1S2, NPR3, CTSL, MDK, GRN, ELL2, PFN2, CYB5A, CLDN11, RPS4Y1, OAZ1, PHPT1, ANTXR2, CTNNAL1, PSMB9, TMEM98, PLCG2, TCF12, PNKD, WNT5A, LAMA4, GAS6, FBLN2, PODN, RPS21, AK5, RHOD, ANGPTL2, RPLP2, LAYN, EEF1A1, EIF4EBP1, WEE1, SH3BGRL, CD9, GRINA, LRRFIP1, PLEKHA5, RPS20, LRRN4CL, IGFBP3, SERP1, CTSK, FEZ1, SLC39A7, GLS, JUNB, BST2, CAVIN3, PLIN3, NUTF2, LIMCH1, RPS16, CYSTM1, CFH, GPC4, HMCN1, HSPB7, FXYD5, MRPL23, ERH, ELOVL5, LMOD1, HLA-C, TMSB10, NRN1, MASP1, MT-ND5, ECE1, PCSK5, LTBP1, ZNF217, FBN1, HMGN1, MT-CO3, CALU, DNAJC1, FOXD1, OSBPL8, S100A16, MT-ND4L, PTGFR, FKBP14, VCAN, CYGB, RAPH1, COL1A1, PLAGL1, COL18A1, MGP, SEC11A, DNAJA1, DDAH1, RHOC, SSPN, CTSA, FAM20C, RPL35, FRMD6, CPED1, PDIA6, GOPC, RAD21, RPS14, HEXB, ATP6V0E1, PRCP, BST1, TWSG1, TNFRSF19, IDH2, PLAT, DKK2, ZBTB38, OAS2, ADAMTS2, TRIP6, FOXP1, ANTXR1, LMNA, BRINP1, SLC5A3, CENPF, MAF, TUBB, PBRM1, LACC1, FGF2, RPL18, UBE2L6, ERCC6, MLXIP, TENM2, MXRA5, ABHD4, EGR1, MMP3, TLN1, MEX3B, RGS10, CRIP1, PPFIA1, TPST2, TTC39C, VPS13A, COL6A3, MYO1D, ACTR3, RNF187, RND3, PIM1, RPS5, ANAPC16, NRBF2, PCBP2, EIF4G2, HTRA1, CCPG1, CAP1, ARL4C, ASPN, MT-ND2, RIN2, IL6, DCLK1, GFPT1, SH3BGR, CDC42EP3, FYTTD1, JAG1, GPCPD1, CMPK1, PREPL, HNRNPAB, MTURN, RPS3, UQCRC1, NHERF2, SPON2, GHITM, RPL23, LRP1, PALM, RASAL2, IL15, SAT1, RAB34, MARCKS, ACVR2A, ASAH1, MINDY2, PHLDA1, TARS1, CEP170, RPL19, TPM2, NCKAP1, ZNF706, THBS1, CFD, SEPHS2, CCBE1, ENC1, XPOT, MEDAG, BGN, ANKRD11, NDUFAF8, TMEM119, MAP4K5, MBNL2, KDELR2, AP2S1, ACKR4, RPLP0, NCOA7, FN1, CES1, KLF6, GPNMB, RTN3, PRKACB, CRABP2, NAV3, DDAH2, MXRA8, PRRX1, RPS28, EPS15, HIKESHI, RPL4, SLC39A14, RPS23, LGALS1, EIF3E, CPM, RPS6, CDH11, BTF3L4, CUTA, RAB9A, CELF2, STOM, SCARB2, MGST1, PDIA4, LY6K, ALDH1A1, PABPC1, GUK1, HSD17B12, RSL24D1, RGS4, THBS2, NOP53, BICC1, AP1S2, NIBAN1, STX12, ALDH1B1, EIF1, MTPN, NEK7, LPP, ERP44, UPP1, MME, ABCA9, CCNI, SMIM14, RPL37, MRAS, ITPR2, RCAN1, GYPC, FOSB, VAT1, LSM5, DKK3, CACNA1C, CAPG, DMKN, PSAT1, LTBP3, SGCB, TUBB6, USP14, PLSCR1, GALNT10, PLXNC1, YWHAH, IARS1, TIMP1, RSPO3, PEAK1, PROCR, AEBP1, ANXA4, RCN3, RHOB, IRF9, SCG2, IL6ST, SLC31A1, FAM89A, STAT1, COXFA4, ATL3, MACF1, CDH2, RRAS, MX2, MT1E, ANK3, AOX1, WDR1, INHBA, BZW1, GPC6, DBI, DNAJB9, CH25H, COL16A1, MBNL1, PPP1R3B, ENAH, HOMER3, TKT, TIMP3, PPP1R13L, MEGF6, CXCL12, HUWE1, ANXA2, SESN3, CD36, ARHGAP29, UBLCP1, PDE5A, SEC24D, CD109, FILIP1L, JTB, SKI, ARF6, LRRC15, HSPA13, SRPX2, C3, PI16, SYNPO2, GNG10, TFPI2, ANKH, LAPTM4A, SH3RF1, ATP6V1G1, TMEM14C, TOMM20, MT-ATP6, EXOSC6, ARHGAP1, MT-ND4, CLEC2B, CCND1, PNISR, HEATR5A, SNRPE, DAAM1, EPAS1, CAMTA2, COL4A1, CLMP, NUAK1, RBP1, FUT8, GALNT15, MFAP2, SEC61G, ZCCHC24, NFKBIZ, PGF, BACE2, ZFHX4, FZD7, POSTN, FMOD, TLK1, JADE1, RPS7, HLA-A, FGF7, FNIP2, RPS17, ATP6V1D, AKR1C1, PSMB8, ADAMTS5, PGM1, DOK5, GPC1, ATP13A3, CD68, EFR3A, NUDT5, APCDD1, A1BG, LY6E, CSRP2, LMCD1, TUBA1B, SERPINH1, NME1, ABCA8, TES, DHRS3, PSMA6, PKM, CDC42EP1, SERPINE1, CXCL1, RPL37A, RPL18A, C6orf62, CFB, PEA15, ABI3BP, TCEA1, EIF3A, TMX3, BMPER, HLA-E, HEBP2, ATP2B1, CHN1, PKD2, RPS8, VEPH1, PRDX1, S100A10, PAPPA, MRPS24, CTSB, DSE, HERPUD1, TPD52L1, UACA, THRB, MMP16, PGRMC2, GLT8D2, NFE2L2, STEAP2, SLC38A2, RPS27A, RPL3, TMEM59, PDLIM7, TPT1, CD59, UBXN4, SON, GOLM2, HAPLN3, ZFP36, SELENOW, BMPR2, STMN2, STMN1, CYP27A1, IDS, AHCYL1, MRC2, CRISPLD2, PDIA3, CEBPD, NUPR1, MSC, CDK6, LARP6, FLYWCH2, DNAJC3, CTIF, MT1X, SOCS3, MMP14, CKB, MYH10, ATP5F1E, PTTG1IP, COL5A2, OST4, IL7R, SKP1, DLC1, AKR1B1, FCGRT, COX7A2L, B2M, AFAP1, COL6A1, H1-3, MGLL, CYP7B1, TCIM, APRT, PSME1, EPS8, HDGF, IGFBP7, COL5A1, CCNY, SMAD9, ADAM12, GDF15, EGFR, IFITM2, FST, ID4, GGH, MN1, PDLIM1, OLFML3, RPL15, COXFA4L2, UCHL1, PPP1R15A, MYL6, FADS1, RGS3, PCDH9, MFGE8, P3H3, APBB1IP, CCSER2, EIF1B, TCF7L2, COLEC12, RBM25, SERPINB6, COPZ2, APOE, KCNE4, IFIT3, NR2F2, EIF5, SESTD1, PITPNC1, SSR3, HCFC1R1, C1S, TNXB, CRYAB, CRLF1, RPL11, H2AZ1, PSG5, LRRC75A, ACTN4, OS9, HDLBP, DCN, PTS, MX1, LMO4, ATP1B3, RPL22, THBS3, ARRDC3, C1GALT1C1, CHI3L1, CPXM2, EBF1, TMEM176A, RPL13, THY1, BUD31, IGF1, ATF5, CAPN2, CTHRC1, CXCL3, ADGRF5, SWAP70, BTG1, CSDE1, SCPEP1, LTC4S, MBOAT2, RAN, NARS1, CAND1, NPC2, MT-ND6, DYNLT3, YWHAG, ETFB, MRGPRF, IKBIP, HIF1A, ADAMTS1, GBP2, PLAAT3, CD44, SOX4, MRPS6, DPP4, ZNHIT1, NFE2L1, GAS7, RFLNB, ITM2B, AP2M1, GATA6, CCN3, SEM1, DACT1, IDH1, FAM133B, MYL12B, DAB2, CLU, MTCH1, EPHX1, MT-CYB, MAP1B, PLPP4, MPG, TNFAIP6, NEXN, NFKBIA, SKIL, RCN1, CHCHD2, WTAP, NDRG1, MT-CO2, IGFBP5, CDC42BPA, TNC, MMP2, SMAD7, ELOC, MAFB, FHL2, MT-CO1, GNG11, UBL5, IVNS1ABP, COTL1, CALR, TTC3, NPDC1, S100A11, DTD1, PAFAH1B1, RPL7, SPTBN1, GNB1, RPL31, RUNX1T1, EPRS1, EMP2, G3BP1, COMP, HNRNPU, TLE4, RPL27, PPIC, EFEMP1, COBLL1, RPL9, RPL26, CD46, TMBIM6, COL12A1, FARP1, MORF4L2, TRIM59, SEC63, SH3GLB1, IFITM1, RHOBTB3, ARGLU1, MORF4L1, TAX1BP3, AP3S1, RPS15A, C5orf46, CNN2, MT1M, CD81, PFDN2, FOXQ1, NDUFC2, RPS18, SOD2, RPL30, MYLK, MTHFD2, CALD1, BCAT1, MOXD1, EPDR1, DCTN1, RASD1, MTHFD1L, GTF2H5, LOXL1, CRIP2, ZFP36L1, FNDC1, RNF115, DDX5, TFPT, OSTC, COL15A1, RTN4, EHD2, AKAP9, DPYSL2, SGMS2, MAGI1, TOMM7, CLIC3, MSN, HMGN2, CXCL8, PSD3, LOX, ZMAT3, LGALS3, SAA1, MRPL41, WSB2, FOS, RSRC1, LARS1, MYLIP, ITM2C, PRKDC, CYP1B1, NEO1, NME2, TYMP, ATP2A2, YWHAZ, BBLN, USP9X, TNS1, GLRX, LSS, DYNLL1, RPL10, EIF2S2, PSME2, SPOCK1, SYNE1, ARF4, ALDH3A2, CDC25B, PRDX4, RGMB, KANK1, SMS, GTF2A2, RPS11, GXYLT2, MKNK2, DEPTOR, TMED2, TBX3, RECK, BAMBI, H1-0, PHGDH, GALNT5, PARP14, FIBIN, BTF3, DHRS7, C18orf32, RPL14, PIGP, ANXA1, ARL5A, RSRP1, STK38L, KRT18, EMX2, ID1, GSTO1, RPL36, DRAM1, ITGA11, EIF2S3, SETD7, PTN

Column: 13287_2025_4185_MOESM6_ESM.xlsx-Supp_Table_S5-Gene_Name
Genes (271): F2R, FST, RPL37, CDH13, SERPINE1, SLIT3, RPS20, CKAP4, TCF4, MAGED1, ID3, LMCD1, DCN, MARCKS, FZD7, S100A13, GPC1, IFI27, HNMT, MICAL2, PKM, FHL1, NCOA7, RPL9, FKBP11, RPL23A, ADH1B, CUX1, MGP, CHCHD10, TMSB10, HSPB1, RPL22, FOSB, ENG, COL4A2, CNN2, JUNB, IL6ST, IGFBP7, TWIST1, CCN1, GDF15, RNASEK, COL4A1, RPL28, SPOCK1, ACTC1, DMKN, STC2, RPS25, NREP, PHPT1, THBS1, CPE, BASP1, CYB5A, DPP4, HSPA5, SELENOW, UCHL1, SLC7A11, ANXA1, RPS17, RPL23, RSL24D1, PPME1, RPS11, RPL35A, CCPG1, CRYAB, RPS15, SOD3, RPL41, DKK1, IGFBP3, PLPP3, ALDH1A1, TNC, RPL30, DPT, P4HA2, ATP6V0B, GAPDH, SPAG9, ARF5, HSP90AB1, RPL36, SCRG1, CDKN1C, SERPING1, TMSB4X, CCN5, SERPINH1, RPS15A, DCBLD2, UBA52, PLAT, SFRP4, SEMA3C, HEG1, MACF1, DST, RPL34, ZFP36L1, CDH11, RAPH1, MYL9, AHR, NME1, RPL31, H2AZ1, CD36, COX7C, DHRS3, TUBA1B, CEMIP, PTMA, ATP13A3, LACC1, RPS18, DPYSL3, MT-ND3, RPL37A, SVIL, CTSC, SEPTIN7, PABPC1, EEA1, TNFRSF11B, MME, MMP2, RPS29, UBE2S, SSR3, PI16, IGFBP5, CCDC80, TMEM208, PTGIS, RARRES2, STAU2, GLRX, RPL35, PBX1, CTHRC1, QSOX1, OSR2, CDKN1A, KRT18, CHRM2, RBM3, C1R, RPS23, PSMB5, RPS27L, AKAP9, SFRP1, RPLP1, RPL26, CAVIN2, RPL21, IGFBP4, BST2, RABAC1, CD9, RPL36A, TIMP1, NPR3, TP53I11, ADAMTS5, PTGDS, MYH10, ACTA2, SELENOP, TFPI, DYNLT1, IFITM1, PRDX4, CALD1, LOXL2, CFD, RPL39, CAVIN3, PAPPA, DDIT4, SYNPO2, PCDH18, CFH, ITGA2, STMN2, RPS27, GAS1, PCOLCE, RPL38, AEBP1, RPS28, CYP1B1, FNDC1, ATP2B1, LTBP1, CEP170, DPYSL2, TGFBI, ADM, ATP6V0E1, RPLP2, COL8A1, FIBIN, CITED2, TPM2, FSTL3, CUTA, SOX4, PCBP2, ID1, RPL27A, HMGCS1, ANK3, SERPINE2, MPC2, ANKH, MRAS, COL3A1, BEX3, COPZ2, ANKRD1, SPTBN1, HSP90B1, HNRNPA1, RPL32, LIMCH1, DSE, CTSK, SPARC, IRS2, PALLD, TXNIP, GREM1, FOXP1, THBS2, HLA-C, CRIP1, GALNT1, ELN, CCNI, COL12A1, RPS8, RPS10, LUM, PRRX1, COMP, MEST, P4HA1, EGR1, SRGN, SNAI2, PDE1C, COL6A3, EPAS1, RPS21, NR4A1, GADD45B, EMP3, SPCS3, PRSS23, FGF7, ATP10D, SGCG, CDH2, LRP1
